Paper: PMC9008013
Gene lists read by software from the paper's tables and supplementary files (Rummagene). Names were converted to human gene symbols, whatever the organism studied; row order is not kept.

Column: 42003_2022_3298_MOESM22_ESM.xlsx-Sheet1-Unnamed_1
Caption: the 18 hub genes identified in the heart-specific module (Fig. 4b and Supplementary Data **19**)  Supplementary Data 19
Genes (12): ACTC1, C14orf180, FGF16, GABRB1, GPR22, KCNE1, KCNJ5, LRRC10, NPPB, PLAT, RYR2, SLC4A3

Column: 42003_2022_3298_MOESM26_ESM.xlsx-Sheet1-Unnamed_8
Caption: to 15 clades; however, there were gene members missing in each species (Supplementary Data **23**)  Supplementary Data 23
Genes (13): MYH10, MYH11, MYH13, MYH14, MYH15, MYH2, MYH3, MYH4, MYH6, MYH7, MYH7B, MYH8, MYH9

Column: 42003_2022_3298_MOESM24_ESM.xlsx-Sheet1-Unnamed_2
Caption: genes, 17 positive selection genes, three hub genes, and one Drung-specific gene (Supplementary Data **21**)  Supplementary Data 21
Genes (27): ARPC2, CACNA2D4, CHRM4, GNA13, MYH1, MYH10, MYH11, MYH13, MYH14, MYH15, MYH2, MYH3, MYH4, MYH7, MYH7B, MYH8, MYH9, MYLK2, PIK3R5, PLA2G6, RAC3, ROCK2, RYR2, SGCB, SSH2, UQCRC1, UQCRC2
